Source: Rummagene, which extracts columns of genes from supplementary tables. Genes are given as human symbols even where the study used another organism, and not in the table's order.

Genes (1198): TPR, OGA, PSAT1, TRMT10A, PRKRIP1, DAAM1, MYC, MARF1, RRBP1, SV2B, RABL6, RPL28, BIVM-ERCC5, RNF26, USE1, CCNG1, UBXN1, TMEM268, ARID1B, RLF, SFMBT2, RAD54L, LRRC8A, CCNA2, MCM5, PSIP1, SDC4, BAG6, EIF4H, CRYBG3, NCAPH, MICOS13, RERE, ABHD4, BIN1, CBLL1, RASA4B, SDHB, DDIT4, FAM117A, ST13, RIMBP3, ZBTB40, P2RX7, RASA4, ANXA11, EPRS1, MRTFA, LNPK, UBE2O, B4GALT5, SLC3A2, B4GALT1, EIF4EBP2, ZBED3, PAG1, NPIPA1, CXCR4, MECR, TMED10, EIF3F, TAP2, MDH1, RICTOR, RECQL5, DNAH1, CHCHD6, PPCS, SLC39A14, TRAP1, EEF2, PHF3, RNF175, CCNA1, CCNI, HSDL1, RPL36A-HNRNPH2, MAGED1, MRPL18, NUP210, RPL13, WDR59, DUSP3, DDX41, XPO6, MRPS9, HNRNPA3, CCNYL1, ARHGAP11B, NELFE, EIF2S2, CCAR2, FEM1C, EGLN1, HK2, CD47, TRRAP, TICRR, DEPTOR, CBS, PUM1, KCNA3, ST6GALNAC2, ZNF512, VPS72, NAV2, TNIP1, RNF20, NHSL1, RPS6, MNS1, ZCRB1, PCK2, PRKCE, CD74, NOA1, ATXN2L, MTHFD2, ZEB2, LAMP5, BAZ2A, PREX1, COMMD3, ADA, RPL26, EIF2S3, FAM107B, PHF19, HNRNPR, DKC1, AFF2, SMG9, MSN, STAR, MMP24OS, ESYT1, HIRIP3, CDC37, SART1, CTDNEP1, RNMT, RPL4, CDCA8, NDRG1, EEF1B2, PRKAR2A, CNOT1, PPME1, PDPR, PBXIP1, CLMB, VKORC1, POLR2J3, ZNF419, TPX2, SF3B1, SMC3, RORB, SMARCA2, PKD1, AGBL5, BMI1, KLHL36, NPIPA8, RUVBL2, ALDH6A1, PLXND1, NSD2, SMARCA4, PCBP2, CHMP2A, PABPC1, MORC3, CSTF2T, EIF3CL, ZC3H13, RFC1, KLHL5, CNTRL, CHD2, SRRM2, ANP32B, WDR49, KIF4A, RIOX2, PDE4B, FAM204A, NOB1, TNFRSF10D, TTC39C, APOLD1, OGT, MYO18A, ACBD6, AGPAT3, RPL31, RASA3, LEO1, RFX7, ZNF773, LYL1, PRTN3, APEX1, RSPH9, ABHD14B, MTRFR, ATF5, BRD8, SLC7A5, TERT, DAZAP1, FARP1, HPCAL1, FCGR2A, ZNF318, RABEPK, FKBP4, LRRFIP1, ACAD11, NOAZFP, MCM2, BNIP3L, THOC3, FYCO1, EIF1, ARHGAP15, STK10, PFAS, CPT1C, CCDC112, ATP5F1B, SMS, NFYC, RPS17, WDR48, RFX1, METAP2, PHACTR1, SDCBP2, VGLL4, POLR1H, NEK2, CHLSN, NBAS, CD84, TCHP, MAPT, YEATS2, PPM1G, MED25, ADNP, CDKN2C, EZR, SEL1L3, ZNF436, RPL29, STOM, RFX2, RAD50, PEX11B, RIMS3, SRP14, DEPDC1B, PDCD4, PPP3R1, SP1, CEP250, CCDC47, EMD, RNF187, RALBP1, RANGAP1, SCAMP1, CPNE1, KIF20A, FKRP, RPL27A, ZRSR2, TTC7A, MT1G, PGK1, PNISR, SAE1, SLC9A3, APP, MRPL53, TRIM28, SMG6, PRX, CGNL1, POLR1B, PCM1, SMARCC2, SUN2, DNAJC7, BHLHE41, NDUFS4, MTA1, UNC13B, CTH, TIAM1, LARS2, CPSF1, WDR54, PDAP1, PLEK, PLEKHA8, HPRT1, RBM22, MRPS18A, WASF2, DUSP16, PPM1M, DENND1A, AHRR, SSRP1, RPL32, FLI1, TAOK3, CSNK1E, CHAC1, RNF44, RUNX1, WASF1, DNAI4, SYNE3, HLA-DRB1, COX5B, CCDC61, CACNA2D3, SERPINE2, TARS1, PPARGC1A, CCNB1, NOTCH2, PPIL2, TNKS, RPTOR, F13A1, DDX24, PPDPF, DUS3L, PHIP, DARS1, KCTD3, HUWE1, PER2, PTPN2, ARHGAP11A, PAICS, UBC, AK2, NDUFA5, PITPNM3, XRCC5, NCAPD2, ALKBH7, WHAMM, ERLIN1, PARP16, APMAP, R3HDM2, CNOT8, EIF3I, CYTH3, SLC25A5, PLOD1, HIC1, CLDN4, NOSIP, PARP1, MKRN1, CNP, NIPAL3, YWHAE, LATS2, TRMT11, MCM7, MED15, CAMKK2, MTHFD1L, ALPK1, CMIP, PODXL2, CLTA, NSRP1, EIF3D, SRPK1, EPB41, RPS3A, DNAJC2, PPP2R5D, TMEM209, CIRBP, DPYD, RPSA, ZBTB12, SLC5A2, PPP6R1, PLK1, DOT1L, AK4, ARHGAP17, MDC1, HSPBP1, MEF2C, HLA-DRA, SORL1, STK24, RPS6KA4, RPL7, PROSER2, CYFIP2, ANKRD40, ECSIT, ARHGEF10L, TJP2, CYP46A1, MLLT6, PGM1, NUF2, SMARCD1, FBL, STAT5B, ENO1, NCOA6, SLC2A4RG, CCDC91, RPL37, ARHGEF2, LPGAT1, HEBP1, ATXN7L3B, BLVRB, TENM4, PDE9A, DLGAP3, MCM6, BTF3L4, NIBAN1, RPS2, CIRSR, CKAP5, ME3, HLA-B, PHF21A, EXOC4, MMS19, EIF4B, TFEC, PHC2, MAST1, LHX6, SEC63, LIMD1, RPS15A, INTS14, AKNA, HNRNPUL2, HERPUD1, CLK1, TFDP2, FAR2, DUSP22, KANSL3, COLQ, EIF4E2, SLC38A2, MLST8, RHEBL1, RREB1, ATF7IP, BTBD2, MIA3, TNIK, LUC7L3, C1orf21, MAPKAPK2, ZNF236, NRF1, PRKDC, ATP8B3, DNASE1, TIMELESS, FCHO1, EAPP, RPL11, TPSB2, CAB39L, CDKN1B, CEP350, PTPRA, NOP14, RDX, MTHFD1, FAXDC2, PLEKHG3, DNMT1, NNT, CEP68, STING1, PPP1R3B, ADD1, AGO1, NCKIPSD, LARP1, BCKDK, PCDHGB2, SMC2, CCT4, UQCRC1, RPL19, U2AF2, ASAH1, CDPF1, WDR45B, CHD4, WARS1, TIMP2, SESN2, ARIH2, PLPPR3, UQCRH, SDHA, MAPK1, AATF, SLC7A1, DYM, RPL8, CDYL, HNRNPA0, SMARCD2, MATR3, U2SURP, PTDSS2, EEF1A1, SNAPC3, MACF1, CENPF, FZD2, FOXP4, CFAP36, ASXL2, PCNT, RAB3GAP1, ATF7, BRD4, MID1IP1, TPI1, HDAC5, CDC25B, SREBF1, FAM168A, TIFAB, SFXN3, PLXNC1, TMCO6, ODC1, LTA4H, ZSWIM9, PIGT, BCAS3, CACNA1E, DDTL, NRGN, PHF20, SLC6A8, TK1, DDX18, APOM, ORC1, JADE2, MDFI, WIPF2, DYNC1H1, TFG, DELE1, ZNF292, RPL6, ST3GAL3, KRT222, MPRIP, NUMA1, SLC2A1, KDM7A, SMARCB1, RSBN1, ATRN, TCEA1, ANXA2R, CWF19L2, RNF169, RPS5, HNRNPA1, DHRS3, JUP, TUBGCP4, KLHL12, MIMS1, SCYL3, STX10, KATNB1, ARPC3, ATP13A2, EIF5B, HOXA13, CCDC142, VWF, NMNAT3, PHLDB3, YJU2, AKR1A1, PES1, ERI3, LMO7, CABIN1, WDFY2, FBXO16, PIM1, TRAF3IP3, HNRNPUL1, SMARCE1, RPLP0, LHFPL5, LIMK1, MRPL10, LRRC8D, SNTB2, MACO1, XPC, AJUBA, ZNF395, TRIT1, C2, PIK3CG, SMAP2, TPT1, UBR5, SF3A2, PSAP, RPL9, RPS16, ADIPOR1, DPCD, PTBP1, CLPX, NAT10, CRNKL1, LMNB1, SIN3A, TCF12, EIF4EBP1, RAVER1, AHNAK, NPC1, JDP2, RAD23A, BBX, YARS1, RPL13A, NOL7, ERO1A, RPLP2, RPL12, ANKRD11, SLC4A7, FYN, KIF26B, SPTAN1, CDK6, FAM162A, RUSF1, RAD51AP1, RNF181, CMTM3, SUPT5H, EIF3A, BCL6, SCFD1, LETMD1, HAUS4, PRPF19, OCRL, LARS1, RPL21, FOXN3, HHIPL1, METTL23, C21orf58, ADISSP, FBXO10, STEAP3, ASB2, CARHSP1, SLC6A12, SERPINE1, SPAG5, HSP90AB1, CREBBP, EEF1D, NREP, FANCE, DDX10, TNXB, SART3, TCERG1, CNBP, LIG1, EFNA3, DPYSL2, CELSR3, BOP1, ATF6B, SLC2A3, CCDC12, WDTC1, LMO4, FBXW4, PRDX6, SRPK2, ETV5, CLK2, UBE3C, DOCK8, KDM3A, KMT2E, MBD6, CFDP1, SLC2A5, BRF2, RPS19, ZKSCAN8, AKT3, RPS25, SNTB1, FCGR2B, NPEPPS, HLA-E, TBC1D2B, CTNNBL1, PDCD6, RPL23, CCDC90B, KIF15, CALCOCO2, MLLT1, MED29, TRIB3, MRPS6, TNPO3, INTS13, NONO, ALDH5A1, RNF41, FAM234B, SORCS2, SREK1, TONSL, ELFN2, PGAM1, CENPC, COQ8A, YPEL2, ATXN2, NR5A2, RAB33A, NUCLEOLIN, ETS2, PDCD6IP, SLPI, BCKDHA, SPEN, SMARCC1, TULP3, PEBP1, RFXAP, SFXN2, RPS8, CCDC121, NUP188, CELSR2, TNS3, EEF1G, USP28, CDT1, CDK18, ASS1, HFE, TUBE1, ULBP1, RNASEH2A, LRP3, SLC1A4, AKAP7, COPS6, MTO1, SLC25A6, SRSF4, ECI1, AARS1, KDM5B, NFIL3, PTDSS1, MTFP1, PER1, CALML4, MAP2K5, MICAL1, KDM4B, SARS2, MTR, DDX54, ALDOA, MED9, HDGFL2, RSL1D1, SF3B2, XAB2, CHRAC1, RSF1, COL23A1, SPTBN1, CCT5, MEF2D, TNS1, TOP1MT, NEDD9, MTMR4, DVL2, ATF4, SNRNP200, LDHA, IRAG2, MYCBP2, ANP32A, DHX38, ZNF503, DDX46, ZNF117, SNRK, TAX1BP1, COLGALT1, BNIP3, EXOC3, RPL23A, PCIF1, CA5B, ATP9A, CCT3, HLCS, UBA2, MAF1, RNF40, RABEP1, ZNF197, CNOT12, HLA-DPB1, SYAP1, BHLHE40, CWC27, CEP72, TLN1, MBTPS1, MSH5, MIF, ACIN1, EHMT2, MYO10, HMGB2, MKI67, HNRNPU, USP39, KDELR1, NDUFAF3, MANBA, RPS3, STT3A, C8orf33, CCPG1, TMEM231, AFDN, SLC1A5, ARID1A, KLF9, PROSER3, RPL5, CASC3, CFB, UBE4B, ACTN1, CIT, MIDEAS, EPN1, SYK, PLA2G4A, HMG20A, MYLIP, PNCK, AKAP10, SMC4, RPS24, SMAD3, EIF3G, KSR1, CACUL1, TOMM20, RPL30, ZC3H12D, PXN, RBFOX2, NRM, POLD1, JCAD, P4HA1, SKA2, RPAP1, NKAP, NLRP3, SNAPC1, SH3PXD2B, RPL7A, NOC2L, PHF10, CSTA, CALCOCO1, EIF3H, FKBP5, LSM14B, MMP15, MXD1, RSL24D1, PREPL, RBBP6, MRPL24, MPI, MAD2L2, MFGE8, RBM42, FBXL16, SNUPN, CDK4, ZNF12, NARF, NR3C1, PLXNA1, CTNNA1, TSPYL2, NPRL3, NF2, STK35, ZNRF1, XRRA1, MYH9, H6PD, CYB5R3, MRPL48, IFT38, ZMYM3, MGAT4B, MED12, STRBP, KAT8, NCOR2, CLSTN1, NACA, MXRA8, CTR9, RPL10, PRPF8, H2AZ2, SEMA4B, KANSL1, TMEM129, HEXA, RPS9, CHAF1A, RPL15, SH3RF3, STX6, CUX2, PTCH1, ZNF282, FAM120A, RPL41, TET1, HNRNPK, RPL10A, YTHDC1, RBM10, CRTAP, AMPD2, TIMM44, TIFA, DNAH10, DCAF12, ERCC5, APOL6, PHLPP1, PPP2CA, BBC3, PPP2R1A, RNF19A, POFUT4, THRAP3, PPA1, PLAGL2, ALDOC, TLN2, POU2F1, ERMP1, SLC7A11, BRD3OS, PRKAG1, MYADM, EIF3C, ZYX, DTD1, TCAF2, MAPKAPK5, MAN2C1, KAT7, PHGDH, ANKRD37, ZNF428, HMGN2, LRRCC1, RCSD1, RNF220, TUBB, FAF1, DNAH11, RALY, ZNF687, HILPDA, SH3BP5, LGALS8, TPSAB1, HGF, KLF13, HMGA1, PHACTR4, FOXO3, CARS1, COMMD3-BMI1, AP2B1, PPARD, TUFM, APLP2, TOP1, RPL3, TOP2A, NOL8, COX7C, NPM1, ANKZF1, ATP13A3, PRRC2A, ECE1, CPOX, THOC5, MACROD1, PRPF6, MYH10, PEAK1, YPEL1, ARHGEF18, KTN1, DNAJC12, CAD, AKAP8L, ATXN7, UCP2, RAD21, MAP4, TSC22D3, TRIM36, POLR2J2, KHDRBS1, MCM4, HNRNPDL, MYB, ELMO1, CHD3, PHF6, MRPS22, CLIP2, VEGFA, TMBIM6, COPS7B, RBM33, SNRNP48, PRR11, SCRN2, CLEC12A, RPS18, MED13L, ELP3, TCOF1, MAP1A, KBTBD11, POLL, PNN, HSPA13, ZNF160, CD48, CRLF2, SEMA4D, BTBD7, TCF3, PFKFB4, CLEC2B, RPRD2, KHSRP, SIAH2, UFSP2, IFT70A, DDT, PATL1, NLRP12, CCDC9, OXSR1, XBP1, RPL36, MTIF2, BTN3A3, OSGEP, ALKBH5, COQ7, ZNF618, WDR19, KDM1A, SNRPA, RUNDC1, KIF2C, TASL, ADM, CEP57, WDR31, CYS1, SHMT2, RPL36A, PIMREG, COPS7A, NPIPB4, AQR, CXXC1, SGPL1, UPK3BL1, SMYD3, FSTL3, AP3D1, LONP1, BTAF1, EIF3L, EDC4, RNF113A, ASNS, LZTFL1, CBX4, EIF4A1, THBS4, UTRN, HLA-DRB5, COASY, PPP2R3B, MAP4K4, NDUFB9, VLDLR, PTPA, CDCA7L, CIZ1, DDIT3, F2R, CS, SF3A1, ARL6IP4, CENPH, SDK1, BAIAP2, EP400, CMSS1, PDK1, PNRC1, SMC1A, DCTN1, CD300A, FLNB, DIAPH1, DHFR, SF3A3, RACGAP1, CLIC4, NSA2, MAZ, SAMD1, PSCA, TRIM71, RCCD1
Column: 41467_2018_8076_MOESM5_ESM.xlsx-up-Gene_ID
Caption: In order to gain mechanistic insights into RBM**2**  Supplementary Data 2

Genes (1150): BCL2A1, TYMP, CD86, LYZ, LFNG, KIF17, SLC31A2, MKNK2, TMEM167B, CASK, COQ10A, SMIM12, RHOQ, CAPN2, FOXK1, SRXN1, AGAP4, TSPOAP1, PIK3IP1, SLC35A1, AMER1, PPP1R27, EIF2AK2, SDS, ST20-MTHFS, FURIN, DNAAF2, EGLN2, FLVCR2, NDST1, TP53RK, VMA12, COP1, PLP2, FAP, RPS6KC1, NDST3, TOR1A, RTL8C, PKNOX2, BIN2, TOR1B, MLPH, SIGLEC12, HK3, FYRD1, YPEL5, NR1D2, FCGRT, HSPH1, TP53INP2, CHMP2B, TXNRD1, UBL5, KDELR2, NCAPH2, NOTCH1, STK4, ABCA7, MVD, PLEKHA6, S100A8, WDR53, MS4A14, ARF4, AMD1, PIGK, TBK1, SH3PXD2A, ACOX2, TIMM23, TNFAIP2, SLC66A1, ALG11, CILP2, KIR3DL1, UQCC4, USP18, PRKAR1B, CORO2A, ATP6V0D2, TREM1, H1-0, MRAS, ERG28, RALA, ZHX2, AP1G2, PHLPP2, TIMM10B, CCL3L3, TFE3, LIG4, MPZ, CDA, MAP3K12, SLC39A11, UBE2L6, CLDN15, ZUP1, PLIN5, SFXN5, KCNE3, SLAIN2, PRRT4, NTNG2, NLRC4, CFL2, HSPA1L, B3GNT8, RAMAC, SASH3, NIP7, CYBB, RER1, ARHGAP1, BLCAP, RFX8, COMMD7, TIGAR, LLPH, ATP6V0B, TOR3A, SIDT2, CHPF2, SMCO4, HACD3, TNFSF14, RELB, RAB27B, PTPN3, S100A6, DNAJB11, MAT2A, NPTN, ELFN1, LRRC45, ZBTB39, ARHGEF3, EDEM3, MR1, PRDM2, CCNE1, TENT5A, CLSPN, PARP10, PHACTR2, SPDYE2, PLEKHA4, CTSG, ZNF576, SURF4, CLDND1, RBMS1, CCNT1, FAAP20, VSIR, SLC35F2, CARS2, SIGLEC14, RARS2, ARID3A, CD300C, PAK1, PADI2, FUCA1, AP4E1, NFATC2IP, JUNB, NUP85, MST1, PEA15, MSRB2, PIGW, CADM1, CD68, KLHL18, SLC36A4, CR1L, CD83, PPP4R1, RNASE3, TLR4, ABCA1, KIF3B, PRDX5, ZMPSTE24, ANKLE2, UBASH3B, CHORDC1, DEGS1, C19orf38, POU2F2, KIAA1191, APOBR, SLC15A3, SPTSSA, SDF4, SCO2, RNASE6, CAMP, CPT1B, OLFML3, HYAL2, MPP7, LAMP1, KRAS, SLC12A9, AMMECR1L, RAB1A, UQCC6, ZFP36L1, RGS18, NOMO3, MYO1F, STMP1, MLLT11, STX3, DNASE2, HSD17B4, TRAPPC14, PRICKLE4, RRAGC, CMTM6, TSPYL1, ANPEP, POMP, RASGRF1, SSR3, MSMO1, UNKL, COQ10B, EMILIN2, TRIM35, CERS5, TOB1, MPPE1, SRSF6, ZNF385A, FAM135B, TCIRG1, CXCR3, CCND2, NFKBIE, ZC3HAV1, EBF1, FAM219A, STAT2, SUCNR1, CD46, SOCS3, SH3TC1, TAF13, LIPA, BCL2L11, TCF7, CRELD2, SERINC2, HOMER3, MTHFS, B2M, HELZ2, SIRPB1, LSS, MMD, NCF1, TNNT1, TFRC, SGK3, ACTR1A, SFT2D2, PRMT6, RBM6, CLEC11A, CBX6, CAPN3, CDKN1A, SPATC1, DDX3X, C18orf32, ACAT2, AQP9, ACSS2, OTULIN, TBC1D2, ANKRD52, FGR, ZDHHC5, AZIN1, CSTB, PHTF2, MFSD1, HSH2D, SLC15A4, CDYL2, PAFAH2, NAA20, COX7A2, TANK, ANXA8, AZU1, SPTLC2, VAMP3, PTAFR, ALDH4A1, TWSG1, SLC2A9, PANK3, FRY, FCMR, SRSF8, OSBPL3, FBXO45, H2AC18, CCNE2, ARSD, SCML1, DNASE1L1, UHMK1, CASP1, MGST2, SLC67A1, SDHAF3, PLAU, PPCDC, FBXO28, CC2D1B, NFKBID, TPCN1, BCL2L1, ZGPAT, ST3GAL6, CCR1, UMPS, TMEM87A, SF3B5, SPOPL, NICN1, ANKRD46, BAK1, YWHAH, SEC61G, LGALS3, CPD, SAMD9L, DLEU7, ARL4C, SLC22A4, LRP8, SCYL2, C5AR1, SMIM3, USP35, C3AR1, ZNF438, MEIS3, UBE4A, C8G, ZFP91, AVL9, ETF1, FDPS, KIR2DL3, LRG1, RSKR, TNFRSF21, AEN, USP46, HPD, KCNAB3, MGST1, HINT1, YIPF6, KLC2, SLC25A20, MAFB, SMOX, FNDC3A, EPDR1, MBOAT7, OPA3, NRG4, FOSL1, RARS1, RPL7L1, MAGED2, KCTD12, PARP9, SH3BGRL3, CCND3, CD300LF, CHMP5, TMEM165, LILRA2, TRAPPC6B, NUP35, CMTR1, CAPN10, CACNA2D4, NQO1, ADGRB1, ATMIN, FAM135A, MGAT4A, MRPL1, ATP8B4, SATB2, MOAP1, SPPL2A, DNTTIP2, PCYT2, BAMBI, TIMM17A, ATP5MK, SPDYE2B, RPL36AL, HSF4, TP73, ATP2B1, SLC14A2, CXCR2, TRHDE, CDC42EP3, ATP6V1A, NECTIN1, SLC29A3, SPDYE8, PORCN, CHKB, APBA2, RAP2C, RAB18, QSOX1, SOCS1, MOSPD2, SLC45A4, HNRNPAB, PPP1R18, EIF5A2, PLEKHB2, ZNF638, SC5D, CD101, MARCO, BATF, MRM2, TPCN2, TPRG1L, LRPAP1, LRRC58, MPV17L2, TGIF2-RAB5IF, CDC42SE1, PARVG, MTMR6, H2BC12, LAP3, ZNF480, MAFG, S100A9, ZBTB47, MRPL49, TMEM167A, UBA6, DGUOK, ADRB2, YTHDF1, UBIAD1, TRAK2, ANGPT4, BAG5, MOB4, NGRN, TYW3, CTSD, COL4A2, WIPI1, PARP3, STAM, AOPEP, TMT1B, CREB3L3, TNFSF4, PCNA, ADAM9, P4HB, TTLL3, CD82, SIRAL1, CASP8, FASTKD2, PYGO2, PDE12, SLFN13, MCL1, HSPA1A, SRSF3, RENBP, NPB, PLB1, THBD, POMT1, PXK, EHD1, CD300E, OPRL1, PCYT1A, NFIC, CEACAM6, TDG, OAT, PCSK7, STAT6, TOMM6, SLC36A1, XTBD1, PNO1, CCSER2, SEC23B, LGALS9, SULT1B1, SLC25A40, PHLDA1, PEAK3, PRAME, ORAI2, SLC4A8, VSIG4, ALDH3B1, MYL12A, SLC25A44, AOC1, UTP14C, PAFAH1B2, MCTP2, CTSS, PPP1R21, FAM91A1, FMNL1, SCAF1, RSRP1, SLC7A7, TNFSF9, MRPL36, TRIM16, BEST1, CR1, SAT1, BST1, URB2, NIPA2, RP2, LDLRAD2, AIF1, ZWINT, AP1S3, DDX60L, OTOF, TP53I11, NCBP2, RAB39A, CRACR2B, C3, AP5B1, AK5, CD109, WDR37, TGOLN2, NABP1, MANF, SPP1, SDSL, ABTB2, P2RY6, VPS18, LGALS1, RASGRP3, ENC1, ACSL1, PSTPIP1, SLC8B1, MRPS23, LARP4, ARPC5, COL9A2, DYNC1LI2, COL7A1, FCAR, DOCK9, TWF1, CEP55, WDR1, CMPK2, E2F3, TNF, CSF1R, RGS19, ZNF200, LSM1, DUSP4, RAB4B, DHX58, RAB37, VANGL1, ARL8A, CCNJ, FCER1G, DCPH1, FIBP, SYTL3, FGL2, NAT9, MRPL50, HGSNAT, ANKRD13D, SIRT7, S100B, TMEM127, LYSET, RASSF4, KCND1, ZCCHC24, ATG5, DNAJA2, TRAM1, RAB5IF, ALG8, VWA5A, FUBP1, CDC25A, SLFN5, MVP, NCDN, PCID2, PDIA6, NECAP2, ARSB, DCUN1D3, SLC25A23, FUT7, CCL7, ZSWIM8, RRM2, SOCS4, DDX5, CHI3L1, TRPM2, MOB3A, CD53, ENTPD7, PHTF1, PPBP, CAMK2G, MAPRE1, SIRAL2, PCLAF, SIRPA, ATP6V0E1, RHBDL1, KCTD21, RYR2, UGCG, PPARGC1B, GOLM2, ZSWIM7, C5AR2, KIAA1586, NIPAL2, FZD5, ANXA2, MFSD2A, CLEC5A, PDCD10, MNDA, ZBTB48, SAMHD1, TAGAP, ANXA5, STYXL1, FMNL3, DPP3, CCDC88B, FAM111A, MOB1A, PITPNM1, CPEB2, CNOT11, CNPY2, NAA50, RRN3, NXPE3, UBE2F, PTPRN2, OSBPL11, SNN, OGDH, SEC16B, UGDH, TPD52L2, CLDN12, PPP2R1B, TMEM250, WDR82, TGFBR1, SDF2L1, ROGDI, MXD4, FGFR1, ASCC3, ZFYVE16, DYNLL2, TUG1, HSPA8, HMOX1, KLHL15, DPH3, LIN7C, CDHR4, TSLIG1, CD300LB, KLHL21, NAPG, MDM2, CPT1A, LPAR2, RBFA, SUGP2, HPSE, CHPF, TIMM23B, SLC25A1, SKIL, COXFA4, ADCY4, RBM25, SRSF1, MMP19, HSPG2, MXRA7, ATP6V1C1, PRKAA1, PIK3R3, C1GALT1C1, FKBP11, CYTH4, MROH6, ABHD3, CD2BP2, S100A11, NOP2, LPXN, ZDHHC12, ACADM, PINLYP, ARL8B, HIP1, BAZ1A, SSH1, RRS1, OSTM1, SELENOI, BAX, MS4A7, CTSH, MYDGF, FOS, B4GALNT3, MICALL2, PON2, TRIM21, TALDO1, RCBTB2, SLC12A7, SKAP2, TUBA1A, FGGY, ATG16L1, SACM1L, DBN1, SLC25A17, HMGCS1, ARPC4-TTLL3, SLC22A5, EPHB2, M6PR, HM13, MFN1, NOMO1, DNAJA1, FOSB, DNAJC5, NHLRC3, FTH1, NCS1, RNASE1, FPR2, THEMIS2, C6orf47, MINPP1, CARNMT1, HIGD1A, CCL23, S100A4, RIT1, WDR44, ATP6V0A2, CFP, RNF126, NADK, TXNDC9, USP14, PIK3R5, UBLCP1, CAST, UTP15, PCYOX1L, KCP, LAMP2, STK17A, PFKFB2, RRP36, WASHC4, NCALD, OLFML2B, HEXB, PSME2, SIGLEC7, MERTK, METTL9, VKORC1L1, TRPV2, PLXDC1, CAPG, ADAR, SP100, MTF1, RAP1B, MS4A3, PIM3, TGM5, TMEM9B, PRAM1, C3orf38, OAS1, MCEMP1, SYTL1, RDH5, NT5DC2, PLEKHM1, CLOCK, EIF5, TXN, LRP10, SUCO, LTBP1, SCPEP1, COMMD5, BARX1, NUP42, ENDOD1, MYOF, CYBRD1, MRNIP, DNMT3A, UBE2K, TRIM22, TDRD7, REC8, PHACTR3, CMC2, STXBP5, CX3CR1, UPP1, YOD1, CSF3R, LIMK2, HNRNPH1, BICDL1, UQCC5, ST3GAL4, TYROBP, SLA, LSP1, C1orf162, S1PR4, ATP5MG, APAF1, SLCO2B1, OASL, AP5M1, TOR4A, UTP4, CAND1, CD52, TRIM14, MRPL20, UBA7, RGS3, CYCS, MAST3, H2AC19, PLEC, CDR2, RASSF2, CYP4V2, C2CD2L, RHOH, PITPNC1, MLKL, MEGF9, KLHL17, YRDC, NACC2, SQSTM1, CXorf38, HSPA1B, MARS2, ABCA2, KIR3DL2, DNAJB6, CENPU, RGL4, SPATA12, PDP1, DOK2, DHRS9, RLIG1, RNASE2, YKT6, ARL1, PLCL1, KIFC2, KLF10, FAM168B, AACS, RAD51D, P2RY2, CALM1, SPN, SLC71A2, C1RL, BLVRA, TSPAN32, TMOD2, TACC1, DYNLL1, DHCR24, HECW1, CAMSAP2, BZW1, HSPA6, PAM16, SCARB1, BYSL, RRM2B, SOD2, ELMO3, TM7SF2, PLSCR1, TBC1D10C, APPBP2, ADA2, SMPD1, SNX10, NCF4, C15orf40, EDEM2, MT2A, DDA1, SHFL, MSRB3, PGD, FCGR1A, NCF2, DLX1, HOOK2, FCGR3A, PLEKHA3, TRAF4, LACC1, RUNX2, SSH3, MSANTD4, TMEM59, TUSC2, PLEKHO1, ADORA3, MAP3K6, CLN6, CAT, SAR1A, PNP, OSM, TMSB4X, BLOC1S2, TMEM245, TSPAN2, ANXA8L1, ZDHHC3, C9orf72, NCOA4, NEU1, HERC6, ZWILCH, MYEOV, MPO, NPLOC4, NSDHL, SHISA5, MTMR11, BST2, TCTA, CD93, KATNAL2, TIMMDC1, C11orf21, HTATIP2, STAT1, PRUNE2, NTRK3, SIGLEC1, HYAL3, ADPGK, TMEM138, KIAA0319L, SRGN, TOLLIP, ADGRE1, SPCS3, SLC25A16, PIK3C2A, ENTPD4, PMM2, FBXL8, FTL, CD63, MTAP, TIMCC, FASTKD5, SEMA6B, ASF1A, ABRACL, MGLL, SIGLEC5, SPATA2, SCAF11, LAT, MICOS10-NBL1, CCL3, MGAM, GPR15LG, ELK3, DDI2, ASB1, FABP6, PIK3R2, KCTD20, CYB561A3, TTL, RAB29, NOMO2, IQCN, PRKCD, PIGC, PLK3, FCER2, MAP1LC3B, AKIRIN1, BMF, SLC17A5, TSLIG3A, PDLIM2, DNHD1, UQCR10, SMCR8, CALU, ANAPC13, OAS3, SRP19, PDXK, NRP1, ATP6V0D1, PLAC8, KLHL30, SLC30A1, MAP3K11, SAC3D1, TLCD3A, EEPD1, DENND1C, LETM1, SLCO4C1, RTCA, MMP14, WRAP73, OCIAD1, SAMSN1, ATM, FYB1, CYTH1, ANO8, ZNF35, TKFC, RPE, ANAPC4, CDC26, FBXL17, COA7, CCL2, EMC10, S100A13, USP44, PLCB2, LST1, SNX11, PICALM, USP38, TTI2, UBA3, NAIP, SRSF7, CD244, BBS10, OAS2, PPP6R3, VILL, RNF11, PNRC2, PLEKHO2, NFE2, ZFYVE26, DDX60, DICER1, CTPS1, PPIF, MYO15B, PDPK1, KIR2DL4, AHR, SLC35F5, MSRB1, SKP1, CHUK, EGR1, C11orf24, FCN1, RPS27L, CCL3L1, PARP14, RHOU
Column: 41467_2018_8076_MOESM5_ESM.xlsx-down-Gene_ID
Caption: In order to gain mechanistic insights into RBM**2**  Supplementary Data 2

Paper: PMC6329799 (part 2 of 2)
